Paper: PMC8734147
Gene lists read by software from the paper's tables and supplementary files (Rummagene). Names were converted to human gene symbols, whatever the organism studied; row order is not kept.

Column: Table2.XLSX-Sheet1-Supplemental_Table_S2_Region_of_interests_of_the_custom_gene_panel
Caption: Click here for additional data file
Genes (17): CDK6, CTNNB1, CD274, BRAF, AKT1, ARID1A, APC, BRCA1, CDK4, CCND1, CDKN2A, CDH1, ATM, CCNE1, BRCA2, AR, BRIP1

Column: Table2.XLSX-Sheet1-Unnamed_2
Caption: Click here for additional data file
Genes (17): FGFR3, HRAS, MET, FGFR1, EGFR, ERBB3, KIT, KRAS, KDR, MDM2, MED12, ERBB4, ERBB2, FGFR2, IDH1, FLT3, ESR1

Column: Table2.XLSX-Sheet1-Unnamed_3
Caption: Click here for additional data file
Genes (17): NF1, MYC, PALB2, PDGFRA, PDCD1, PIK3CA, MTOR, MSH6, PIK3R1, PTEN, PMS2, MLH1, NRAS, MSH2, POLE, POLD1, MUTYH

Column: Table2.XLSX-Sheet1-Unnamed_4
Caption: Click here for additional data file
Genes (5): STK11, TERT, RET, TP53, RB1

Column: Table2.XLSX-Sheet1-Unnamed_8
Caption: Click here for additional data file
Genes (16): GUCY1A2, SMG1, NAV1, ADGRG6, BLOC1S6, RGPD4, KIT, RNF112, EWSR1, MSH2, ATP6V0E1, MAP4K3, ZNF2, ELFN1, SLC7A8, HSPH1
